Paper: PMC4734718 (part 1 of 2)
Gene lists read by software from the paper's tables and supplementary files (Rummagene). Names were converted to human gene symbols, whatever the organism studied; row order is not kept.

Column: pone.0148173.s003.xlsx-Sheet1-Bone_tissue_development_or_pathology_onset
Caption: on material. The complete list of genes referring to Table 3 is reported in **S3 Table**  List of DEG involved in relevant biological processes.The complete list of DEG (considered for each comparison and separated into up- and down- regulated) intervening into bone tissue formation and related mechanisms.(XLSX)  Click here for additional data file
Genes (20): SPP1, CXCL5, BMP2, UPP1, BMP6, IBSP, SLC16A6, CXCR4, PTHLH, RAB27B, MMP8, MMP1, AREG, MMP10, RASD1, MMP3, ITGA2, RSPO3, MMP13, STC1

Column: pone.0148173.s003.xlsx-Sheet1-Unnamed_1
Genes (10): SPARC, COL12A1, ACAN, ASPN, HAPLN1, LOXL1, TNFRSF11B, LOXL4, CCN2, COL1A1

Column: pone.0148173.s003.xlsx-Sheet1-Calcium_aspects
Genes (9): UPP1, IBSP, TMEM38B, C2CD4B, EDNRA, STC1, BDKRB1, CALB2, CYP24A1

Column: pone.0148173.s003.xlsx-Sheet1-Unnamed_3
Genes (8): PCDH19, PLCB4, TPD52L1, COMP, TPM1, FBN1, ASPN, CALD1

Column: pone.0148173.s003.xlsx-Sheet1-Cell_differentiation
Genes (10): UPP1, GDF15, GREM1, LIF, ID1, CREG1, CSF2, PTPRN, CSF3, IL1B

Column: pone.0148173.s003.xlsx-Sheet1-Unnamed_5
Genes (6): CDH6, GDF5, FOS, CCN2, FOSB, CCN1

Column: pone.0148173.s003.xlsx-Sheet1-Extracellular_matrix_interaction
Genes (14): MMP3, MMP8, MMP1, SPON1, SPP1, PDK4, RASD1, MMP13, UPP1, MMP10, NDP, MGP, TNFAIP6, IBSP

Column: pone.0148173.s003.xlsx-Sheet1-Unnamed_7
Genes (12): ECM2, VCAN, MFAP4, ADAMTSL1, EFEMP1, ANGPT1, PDK4, CCN1, THBS3, MXRA5, COL12A1, THBS1

Column: pone.0148173.s003.xlsx-Sheet1-Inflammatory_response
Genes (8): TNFAIP3, TREM1, TNFAIP6, IL1A, IL1B, UPP1, IL6, PTGES

Column: pone.0148173.s005.xlsx-Sheet1-Case_A
Caption: Networks elements, provided by STRING web tool for the 3 comparisons, are shown in **S5 Table**  STRING networks.Networks elements, provided by STRING web tool, are reported for the 3 comparisons of the time series (A, B, C).(XLSX)  Click here for additional data file
Genes (133): SRPX2, ISM1, PRR11, PSAT1, THBS2, CD248, C2CD4B, STC1, PLK1, TF, ADCY8, ANLN, NPR3, ACAN, TREM1, NR4A2, THBS3, AREG, HAPLN1, IL1RN, MT1E, CTSS, MKI67, CXCL12, CCNB2, KNL1, MMP3, PLA2G4A, CDCP1, PTX3, IL1A, COL8A2, ASPN, TNFAIP3, BMP2, BRIP1, ZFP36, IGFBP1, CXCR4, MME, LOX, CCNA2, TPM1, SFRP2, MMP10, CYGB, TPX2, PLK2, TAGLN, MMAB, MMP1, CSF2, ECM2, COL1A1, STEAP1, ANKRD1, COL1A2, NUSAP1, IRAK2, SPP1, DPP4, GPNMB, IL11, TMEM204, IFI44L, CXCL6, SKA3, PBK, KIF11, PTGS2, TOP2A, CXCL16, COL12A1, CXCL8, JAG1, IL6, THBS1, IL33, HSPG2, SPRY2, FRY, C1QTNF1, MMP13, ITGBL1, SPARC, SKP2, COL4A1, CRLF2, MELK, PLCB4, NDP, ITGA2, LIF, EDNRA, COL5A1, BMP6, CCKAR, EFEMP1, IRAK3, PDE5A, CP, CCL20, ASPM, TNFRSF11B, FBN1, MFAP5, BIRC3, PREX1, KYNU, LTBP2, LOXL1, LMOD1, ALDH1B1, CCN2, IL1B, FOSB, PCSK1, PTHLH, CNN1, FOXQ1, PTGES, PRL, COL14A1, TPM2, VCAN, NMB, IGF1, ADAMTS2, FOS, CALD1, NEK7, DIAPH3, CXCL5

Column: pone.0148173.s005.xlsx-Sheet1-Unnamed_1
Genes (135): TPM2, HAPLN1, ASPM, GPNMB, IGF1, MFAP5, GREM1, CCNA2, TAGLN, COL8A2, COL12A1, DPP4, ADCY8, MMP3, NR4A2, MMP1, COL5A1, LOXL1, CNN1, COL14A1, IGFBP1, PTGIS, SKA3, TPX2, PLK1, MKI67, ADAMTS2, LTBP2, MMP8, MMP10, CPM, TREM1, PHLDA1, MFAP4, FBN1, STEAP2, EREG, MELK, LBP, GADD45B, TNFAIP3, CCN2, CSF3, MME, GDF15, KIF11, BST1, TFPI2, MMD, PLSCR4, DIAPH3, AREG, CXCL6, ITGA2, SLC11A2, ACTA2, ECM2, PLA2G4A, LIF, THBS2, EFNB2, ASPN, NUSAP1, AQP9, HSD11B1, CXCL8, THBS1, SPRY2, COL1A2, PTGS2, IRAK2, CALD1, PRR11, SKP2, COL1A1, ZFP36, CCNB2, CALB2, MMP13, CSF2, ACAN, PRL, NCAPG, MXRA5, PBK, IL1B, CCKAR, BIRC3, ANLN, IL1RN, ACSL4, CCL20, SPARC, PSAT1, TNFAIP6, CP, NAMPT, KNL1, COMP, CXCL12, GNG11, TMEM204, EDNRA, IL6, IL11, JAG1, ASNS, TNFRSF11B, CXCL5, ISM1, IRAK3, SPP1, SFRP2, PLK2, IBSP, SFRP1, TPM1, OGN, LOX, BMP6, FOSB, GLT8D2, SCG2, BRIP1, BDKRB1, IL1A, PTGES, IFI6, KLF2, FOS, FGF10, VCAN, BMP2, CXCL16, TF

Column: pone.0148173.s005.xlsx-Sheet1-Case_B
Genes (65): HAPLN1, IGFBP1, PTGS1, SLC38A5, EDNRA, DPP4, IL1A, CXCL8, ID1, TNFRSF11B, ITGB3, ANKRD1, TAGLN, RECK, PTHLH, MFAP5, DIAPH3, THBS3, CCN1, THBS1, ACAN, NQO1, TPM1, CDCP1, CTSS, PRL, PTGS2, ITGA2, SFRP2, GDF5, CXCR4, BMP2, CD248, SPP1, VCAN, CCN2, ITGBL1, LMOD1, COL1A1, ANGPT1, ANGPTL4, MT1E, PLCB4, IRAK2, PLA2G4A, ASPM, MMP10, FOS, CNN1, ASPN, IFNA1, MMP1, PTX3, LOXL1, RGS2, TNFAIP3, TPM2, MT1X, CXCL12, COL12A1, FOXQ1, NR4A2, IL11, MMP3, EFEMP1

Column: pone.0148173.s005.xlsx-Sheet1-Unnamed_3
Genes (63): RGS2, ANGPTL4, BMP6, SLC1A5, MMP3, ANGPT1, ACAN, TAGLN, SFRP1, NAMPT, BDKRB1, ID1, CXCL8, TNFRSF11B, AREG, ECM2, TFPI2, MT1E, PTGS2, COL12A1, CXCL12, TPM1, COL1A1, TREM1, IL1A, LIF, ITGA2, SPP1, BMP2, MMP1, VCAN, HAPLN1, SPRY2, ASPM, PTGS1, TNFAIP3, IL11, EFNB2, IRAK2, MFAP5, PTGES, MGP, GDF5, DPP4, ACTA2, TPM2, CCN2, ASPN, KLF2, CNN1, TNFAIP6, MMP10, GNG11, ANLN, PLA2G4A, NR4A2, FOS, IGFBP1, PRL, ITGB3, EDNRA, THBS1, GLT8D2

Column: pone.0148173.s005.xlsx-Sheet1-Case_C
Genes (12): MMP1, IL6, MMP3, IL33, ANGPTL4, CXCL5, CCL20, CXCL8, CSF2, CTSS, MMP13, ADCY8

Column: pone.0148173.s005.xlsx-Sheet1-Unnamed_5
Genes (14): ANGPTL4, IL6, MMP3, CXCL5, CXCL6, EREG, BIRC3, MMP1, MMP8, CXCL8, MMP13, CSF2, IBSP, ADCY8

Column: pone.0148173.s002.xlsx-Sheet1-Common_to_cases_A_and_B
Caption: in considered cases: list of DEG common between the considered comparisons are reported in **S2 Table**  Differentially expressed genes and miRNA common among different comparisons.List of genes and miRNA showing differential expression in more than one comparison, indicating a strong dependence of their expression on time. Genes present in all comparisons are highlighted in yellow, miRNA present in all comparisons are highlighted in green.(XLSX)  Click here for additional data file
Genes (130): HMCN1, STC1, PDE5A, TNFAIP6, PEAR1, RASEF, CDCP1, DIAPH3, TMEM158, TFPI2, CD248, SYNPO2, IRAK2, IGFBP1, SPP1, LOXL1, MFAP5, COL1A1, ACTA2, GNG11, MXRA5, BMP6, SULF2, IL1A, IL36B, BDKRB1, SFRP1, LMO7, CTSS, PRL, DPP4, PSAT1, C2CD4B, B3GALT2, PRSS12, SLC16A6, CHAC1, FLG, THBS3, SMOX, MMP3, FRY, SRPX2, CP, PLA2G4A, CLGN, HSD11B1, PTHLH, ALDH1L2, PCDH19, NMB, CXCR4, ALDH1B1, ADAMTSL1, CNN1, ANLN, SCUBE3, VGLL3, NAMPT, DDAH1, C1orf198, MMP10, BMP2, VCAN, PHLDA1, EFNB2, SPON1, ASPM, THBS1, COL12A1, KLF2, MFAP4, ALPK2, TREM1, ANKRD1, TENM2, PTGES, PTGS2, TNFRSF11B, IER3, FOXQ1, CXCL8, CA9, NPR3, RAB27B, LIF, TAGLN, PRRG4, PTPRN, ASPN, GEM, CCDC68, SPRY2, TPM2, TPM1, SFRP2, PCSK1, CA12, CCN2, HSPB6, EDNRA, CXCL12, CLEC2B, RASD1, LOXL4, MEST, TM4SF20, ACAN, CYGB, NEK7, HAPLN1, ITGBL1, MMP1, FOS, LMOD1, ECM2, GLT8D2, CYTL1, PTX3, SLC1A5, TNFAIP3, PLCB4, NR4A2, IL11, ITGA2, CPM, EFEMP1, CYP24A1, TPD52L1, AREG

Column: pone.0148173.s002.xlsx-Sheet1-Common_to_cases_A_and_C
Genes (24): CTSS, GREM1, IL6, RSPO3, IL33, CXCL8, CCL20, MMP8, SLC7A2, COMP, EHF, CXCL5, ADCY8, BEX1, SLITRK4, EREG, CXCL6, BIRC3, MMP1, CSF2, IL24, MMP3, MMP13, IBSP

Column: pone.0148173.s006.xlsx-mRNA_ComparisonA-p-value
Caption: about protein-protein interactions, thus highlighting indirect relations among proteins. Row data are reported in **S6 Table**  gProfiler enrichment.Row data of DEG networks (comparisons A, B, C) obtained by gProfiler, which allows a significant enrichment by means of BioGRID knowledge about protein-protein interactions, thus highlighting indirect relations among proteins. Genes originally included in DEG list are reported in ‘Gene names and descriptions’ section, while genes involved into PPI and therefore added to original networks are reported in ‘graph structure’ section.(XLSX)  Click here for additional data file
Genes (1213): PLSCR1, SIRT3, ARID1A, MTERF4, SSU72, MAPK1, SLIT3, OCLN, RRM2, MYSM1, TIMP1, ZNF266, RECQL5, GSTP1, LPL, RNF126, MMP9, KCNJ2, BTG1, PABPC1, SENP3, TNFAIP6, IRAG1, MRPL47, NINL, LATS1, CCKAR, DDX46, IGSF1, CDC37, ITGAV, ERCC6L, PLK2, TRAF1, AURKA, NHERF1, CHFR, JAK2, GEM, PACS2, FOXK1, NDC80, COMP, SORD, NUBP1, DYRK1B, ATXN1, COPS7A, CUL2, CHEK2, GSR, KBTBD3, ITGBL1, CCL5, USP15, ADCY8, SELL, PELI1, GTF2F1, ACHE, IKBKG, NCOA3, ZNF133, RBL1, UBE2D1, ILF3, RPA3, SELP, TNFRSF11B, PCDHB13, KLHL21, HNRNPA0, HSPA8, CAPN1, TRAF4, TAL1, DDAH1, CHKA, SF3B2, LRRC47, SHTN1, CXCL6, RBM39, DNMBP, PELI3, TOP2A, COL5A1, CLU, MAPK6, CLGN, DNHD1, LONP1, TCL1A, SEC23A, TAGLN, CEBPE, NOLC1, MELK, TGFB3, GSK3B, PCNA, CNN2, CALCR, TBCB, CTSS, COL2A1, STEAP2, TUBA1A, DZIP3, SHBG, TRA2A, RPS15A, PDGFA, TMEM158, RPL17, SLC7A2, KCNMA1, CTNNA3, CDT1, ZNF579, CTSB, ESR1, NUSAP1, PLSCR4, SLITRK4, IER3, LAMTOR1, FZR1, MYC, CDKN1A, TYRP1, PINK1, HGS, BTG2, FBXO6, CTBP1, SIRT7, SPRY1, SEC23IP, FGF10, BEX1, PFDN5, ZMPSTE24, DDA1, NOD2, CDK2, IQCB1, PSMB7, CENPQ, MEAK7, CEBPA, PSMA2, CAPN2, PCSK1, VCAN, TAF1L, CPM, JUNB, CKS1B, DNAJC7, USP19, RANBP3L, SLX1A, FBXL5, PRKN, BTRC, PTPN11, RNF11, PTHLH, DHFR, SET, GNS, TP73, CUL1, TMEM119, ZFP36, PSMA1, CCNB1, EIF2AK2, SYNPO2, CHD3, RGPD8, PAK6, OGN, FGF2, NNT, PRR11, UBAC2, NFYA, MRPS2, NDN, PPP6R3, CDK5, NACA, CALB2, ANKRD1, ELANE, SOCS3, RNH1, RIPK4, PLCB4, MYOC, MYH10, TNPO1, DNER, ZC3H12C, IL24, IL1RN, B3GALT2, KCNJ15, YWHAQ, CFHR1, CDK1, RPS23, JAK3, MAL2, DNM2, JUN, SMARCD2, TPM1, BIRC5, SNCB, GFPT2, RNF5, CSN2, BMP2, HIC1, FLG, PRSS12, LAMC3, SDF4, INSIG2, LYN, HNRNPA2B1, TICAM1, IMPDH2, TRIM33, RAD23A, COL12A1, ITGB3BP, TRAF3, UBXN1, BAG6, MIS12, USP13, UBA1, DGCR6, BIRC3, CENPU, CAPNS1, PTK2, IGFALS, UBQLN1, EGLN1, CXCR3, DERL1, SFRP2, FUNDC2, TRIM51, ANP32E, CASP7, KPNA6, CD4, NCOR2, RB1, EGLN3, CSF2, SLX4IP, SMS, CKS2, PELI2, NFKB2, SMAD4, MRPS7, IL1A, MPP2, UFD1, ATF3, PLG, SNCA, TIMELESS, ADAMTSL4, GTF2E2, ERO1B, E2F1, PPP4R2, PHLDA1, CBFA2T2, VDR, PRELP, PLK1, XRCC5, NDUFA10, SUGT1, TOLLIP, TP53I3, SNRNP200, HNRNPH2, MRPL44, RBCK1, NID1, LMO7, CXCL12, GET4, PRDX4, MAF, BABAM1, YWHAH, CABP1, USP9X, RPA2, ZNF622, SIRT6, CDCA5, RASSF1, UBE2V1, CXCL8, KIF11, CHORDC1, LATS2, KIF1A, CRLF2, PTGIS, NOP56, CDH18, IL1R1, SPARC, PSMD9, GIT2, ISOC1, ING3, SHARPIN, SPI1, RPS16, RABAC1, SOX8, CUL5, MYO1E, TSC1, APOA1, SUMO3, ZYX, ASNS, CDC20, IGFBP7, SMAD7, HSPG2, POMGNT1, RXRA, YAE1, FZD4, CA9, NMB, TSC2, ANKRD52, GRB2, THOC1, RUVBL1, RTF2, CYP24A1, SLC16A6, MBP, CAND1, ALB, SGO1, FASTKD5, NDUFA9, ETFA, COL7A1, LAGE3, PEX14, TUBG1, IGFBP5, GPNMB, PML, CYTL1, RPA1, PSMA6, ADRB2, RIPK3, PDIA4, FBLN2, OSBPL6, CPSF6, PSMA7, JAG1, HSD11B1, PSMD4, EIF3J, CXCR2, MFAP5, TRIM21, RAP1GDS1, FEN1, ATP12A, OFD1, LAPTM5, FBXO5, TPX2, EFNB2, F2, PCDH19, MMP3, IDE, MMP13, NUCKS1, TRIM3, RNF7, EEF1A1, SKP1, BCAN, XRCC6, ALDH3A2, IBSP, PRC1, TMT1A, MAPK7, COL4A1, NLK, ATF2, SACK1F, ACTC1, RGPD6, UBR1, VHL, IL5, HSFX1, TRIM8, WDR82, CREG1, SLC11A2, PYCR3, COMMD1, ATP5F1C, FGA, MKNK1, MYH9, SERTAD4, MKI67, SCARB2, HTRA2, IGF1, EPRS1, SKP2, EFEMP1, TAF1, SCPEP1, EGFR, FOXQ1, SUMO2, RRAD, BCL3, MAFB, GTF2F2, ASB2, KAT2B, HMCN1, CCNB2, H1-1, TNNT2, GLDC, SNX7, ADRA1D, MVD, COPB1, NBN, C2CD4B, RAG2, BDKRB1, MAP1B, TGFBR1, IGF1R, PDLIM7, PPP2R1A, SPHK1, HOXB7, STAM, SETD1A, HNF1A, SKIL, IGF2, IRAK2, ALDH9A1, KIF5A, ALDH1B1, DCPS, LRP2, CCL21, RPS10, EEF1G, DSTN, UBE2D2, TMEM204, PTPN6, ABI2, SUMO4, OPA1, GLB1, CDC25B, SNRPB2, RAF1, NDUFS1, STK3, IKBKB, TGFB1, TWF2, RPS6KA1, LDB1, DBN1, CDKN1B, IGFBP1, RIPK2, MCM6, HSPB6, PPP1CA, SPRY2, CDC6, DAXX, PDE5A, EGLN2, PTPN14, BSG, DCTPP1, PIM1, TM4SF20, CARM1, RUNX1, VPS36, ZNF71, H2AX, RPL10A, FOSB, BAG3, NDP, PSMA3, PEAR1, TNNT1, IL11, ASPN, COL3A1, DAB2IP, TP53BP1, CDK5RAP3, MDC1, DAZAP2, PLA2G4A, RRAGD, CANX, ARSG, NEDD8, NUAK1, CCL20, ARMC10, GADD45B, SDHB, CREBBP, EIF6, ATM, SUMO1, CD81, POLA1, CRMP1, YWHAG, RPL18, MBD3, RGPD5, UTRN, TRAF6, PDGFB, LTBP2, RPS26, BRCA1, KPNB1, ACTL6B, E2F4, FBXW8, TNFRSF10B, CCL2, CCR5, STK26, DCTN1, KRABD3, STRN4, PIAS1, XIAP, RABIF, TNIP3, ABL2, KYNU, TBP, CYLD, PPP2CA, BRCA2, PEDS1-UBE2V1, SMURF2, RPS6KA2, RDH11, UBD, SPAG9, JUND, VGLL3, CYFIP2, MAP3K5, CEBPG, PHC2, CCDC50, ATP5ME, UBE2D3, IGFBP3, RLIM, UBE2Q2, BCL10, LMOD1, GLT8D2, MMD, DDIT3, NUCB1, YY1, SARM1, NPM1, PSAT1, COQ8A, MAPK14, NPR3, TFPI, PPP4R3B, CHAC1, PSMB6, LPXN, SCG2, PTMA, MME, STUB1, RELA, TRIM32, IFT54, CD248, CBL, SF3B1, CTNNB1, P4HB, RSPO3, HAPLN1, MBTPS1, COPS5, ZBTB16, COL14A1, CASK, WEE1, IGFBP4, FOLR1, LUM, CDC14B, CORO1B, IARS1, SIMC1, CSE1L, AUP1, COPS4, RPL7A, ERCC4, MXRA5, PTH1R, PIN1, SIRT1, SRSF11, MAG, PSEN1, DNAJB12, FN1, NCOR1, PRL, NAMPT, MRPS25, FRS2, PDIA3, ELMO1, TPD52L1, EED, CCNE1, PRORP, CDC34, ALDH7A1, SIAH2, PDIA5, CD40LG, TPD52L2, PAPSS1, SLC19A2, MYO1C, RASD1, LDHA, ADH1B, BUB1, NCOA6, LOXL4, FOS, FOLH1, TP53BP2, POLR2E, ECM1, SPTAN1, INPP5D, TMF1, SULT1A1, MYBL2, NR1H2, THBS2, VMA22, SF3B3, TANK, HSP90B1, LIG4, HERC5, GAMT, MEPCE, CDK4, MTA1, CASP1, MAVS, CNN1, ACSL4, PTGES, POTEI, SMURF1, AHCYL1, MRE11, FBN1, CAV1, USP20, ZC3H12A, NTRK3, SH2D4A, ACAN, OGFOD1, RAP2B, VCL, COL4A2, PLPBP, SLC1A5, PLAAT4, SKIC8, SGSM2, TP53, CSF2RA, MMP1, MATN2, CP, PSMA4, SESTD1, VKORC1, ADAMTSL1, MMP2, LRCH3, FRY, IRF7, ATP13A2, RIPK1, TMEM132A, TAF15, ATF4, PPID, RCHY1, SMOX, PPP2R1B, TENM2, LMNA, TNF, CSNK2A2, VDAC2, SPON1, NPPA, MYH11, IRAK3, CCR6, CALM1, KMT2A, RPS4X, AKT1, TNFAIP3, SRXN1, IFI27, CASP3, TPD52, SLC16A1, VEGFA, NUDCD2, PCYT1B, NCAPG, GRK3, CALD1, RAD50, HNRNPA1, AR, PSMD1, UBR4, DIAPH3, KPNA1, SRPX2, CCT5, TNFRSF1A, SCUBE3, RPAP1, NDUFB4, TPM2, PRKAB2, UBE2L3, TSC22D3, DNAJB5, RAB27B, LAMP1, CTBP2, LACC1, IRF6, CDK9, GDA, STAT3, USP14, FUBP1, PTGS2, FAHD1, NEK7, PEPD, OGA, DDX17, TIRAP, HAX1, ERP44, BRIP1, TNNC1, STT3A, TSC22D4, HSPA1A, NRF1, LRRK2, WDR1, BUB1B, DTNBP1, CD14, LIF, NCOA1, ARL6IP4, CLEC4M, MYD88, TBK1, C1QTNF1, CDK7, IRAK1, SMAD3, CDKN1C, TCF3, BTN1A1, CCDC68, H2AC11, ITGB3, ATP6V0B, COIL, ST13, RGPD4, UNC119, ATG101, CHUK, CSTB, PSMA5, MAGED1, MMP10, ALPK2, USP37, KRT10, KLF2, CDC27, H1-5, CCNG2, HDAC4, SOX2, LRRC15, CCNA2, SH3KBP1, OLA1, PID1, CEP192, YWHAB, PALM2AKAP2, NEFM, PSMC5, ANKRD44, MEST, HSPB1, SEMA5B, SKA3, CPSF7, CCT4, CSNK2A1, CASP8, LRP1, GPRIN2, COL8A2, NCF1, TREM1, S100A13, RUNX2, TMEM38B, KLHL22, NFYB, LOX, ACTA2, ISM1, IL1B, UBE2I, PDCD10, NCOA2, UBL4A, HLA-C, PRKAG2, CSF3, PHF1, ARFGAP3, RUVBL2, LDHAL6B, NDRG1, TOB1, BST1, SSR4, LGALS8, TUBB8, ELN, TOPORS, BCCIP, ITCH, HSF1, CXCR4, ADAMTS2, LAMA1, NAGK, STEAP1, BECN1, CDK6, GRHPR, NTN1, DCUN1D1, TUBB3, ELF4, VWF, FOXO1, COL1A2, LMO4, ACTA1, IKBKE, THBS3, CDC25C, ECM2, CA12, TPM4, CXCL5, DDX3X, GNG11, ANAPC11, CSN1S1, RBL2, CLSPN, C1orf198, TRIM2, SDC2, KRT1, NID2, CALR, RPS6KA4, VCAM1, HIC2, RNF14, TLR3, NONO, HDAC8, ROR1, MTDH, DPP4, FAAH, IL6, HSP90AA1, AXIN1, EREG, DDB1, ANAPC4, CUL4B, TNR, LOXL1, KCNK2, GREM1, RPL14, INTS11, SP1, SPDYA, ARAF, BIRC6, RAB5A, PKD1, ELAVL1, DYNC1H1, TXN, FABP3, MSN, FTH1, HECTD1, TFPI2, PHB1, TNIP2, PSMB1, EHF, ARL1, CEP97, COPS3, UBC, SAMHD1, SGTA, GDF15, SPTBN1, APPL2, EP300, UIMC1, USP7, MFAP2, RND3, NSA2, XAF1, XBP1, FECH, GSS, TRIM5, TSPAN2, CUL4A, RNF31, RPL30, BMP6, AGT, DIABLO, USP18, NUDC, PBK, PSMB3, TNIP1, STAG2, PTPRN, SLX1B, YTHDF1, PALMD, BARD1, HDAC1, SPRY4, COL1A1, CUL3, FNBP1, IL36B, EDNRA, DCAF7, IGFBP2, MAPK3, LMNB1, CIC, SPP1, ARID4A, FAM234A, IL33, PRSS23, MUS81, ITSN1, ASPM, TNFSF10, ITGA4, DYRK1A, MAFF, DUSP1, CDH1, CELF2, TESK1, FADD, THBS1, ATXN7, ATP5MF, ERGIC1, CCL8, TRAF2, AQP9, RPS3, NUP210, TFRC, BICD1, MTHFD1, PSMB5, RBM15, ALDH1L2, ORC2, PPM1G, CNKSR2, TRIOBP, SUZ12, SELENOS, TAX1BP1, MYO1A, IFI6, KLHL9, ILF2, PAFAH1B1, EZH2, MDM2, CCNA1, SYNCRIP, STMN1, ANKRD28, CDH6, ANLN, TYROBP, UHRF2, HSPA4, CXCL16, MMP8, SULF2, TAB1, RBBP4, OTUB1, SRPX, SEPTIN4, TUBB, CALML5, MFAP4, CYGB, CCN2, UBE2N, GTF3C3, CRIP2, TCF4, HRAS, MITF, AREG, TARDBP, IFI44L, TFR2, DISC1, ELOC, BORA, SFRP1, PTX3, KDM1A, BICD2, PTGS1, CASP9, VPS25, NEDD4, CD46, PODNL1, ORC1, FOXO3, BIRC2, NR4A2, SLX4, FBXO3, FAM219A, PREX1, YWHAZ, RASEF, SDC1, KRTAP4-12, PHF19, TNFSF9, RBX1, PRRG4, VRK3, THOC2, MALT1, CDCP1, TF, KXD1, ETS2, STC1, COPS6, AARS1, PF4, VCP, MAT2B, CLEC2B, STK24, FLOT2, PAN2, C4BPA, CNDP2, SRA1, MDFI, ADSS2, TM9SF1, YBX1, PIAS2, IQSEC1, YWHAE, IRAK4, ERG, KDM2A, ARRB1, LBP, APP, TPM3, KNL1, UBAP1, ITGA2, PPP6R2, MAZ, DNAJB9, SIRT4, GPR135, NELFB, IRF1, TNFSF11, ITGB1, CD44, FSCN1

Column: pone.0148173.s006.xlsx-mRNA_ComparisonA-T
Genes (1212): RLIM, SLC11A2, THOC2, YWHAH, CDC20, FGF10, DYRK1A, RTF2, MAT2B, SESTD1, MAPK6, GET4, RSPO3, DDX3X, GAMT, ADAMTSL1, AKT1, RXRA, PIN1, ITGB1, RPS6KA1, CDCA5, CCDC68, MATN2, IL33, RELA, RAP1GDS1, SMAD7, GLB1, ARRB1, MYBL2, LOX, PAN2, RPL17, FSCN1, PSMB5, APPL2, GLDC, USP9X, TNNC1, SIAH2, TF, ALB, RRM2, USP15, UBA1, RPAP1, POLA1, CTSB, SKP1, LRP1, PSMD4, CXCL16, GLT8D2, LIF, MRPL47, MYH10, TUBB3, RNF5, MSN, PKD1, CDK5, CDKN1C, CRMP1, CXCL5, CPSF6, ATG101, SDF4, TNFSF10, NHERF1, OGFOD1, RBM39, BARD1, TFPI, POLR2E, TOLLIP, LUM, RPS16, FBN1, CAV1, CD46, STK24, F2, TRAF4, CDK2, CDC37, FBXW8, CDK9, SEC23A, MAP1B, SPARC, STUB1, SKIL, COPB1, CDC14B, MYOC, TRA2A, SMARCD2, CNKSR2, MYO1C, IKBKB, PAK6, ELF4, TNPO1, UIMC1, COL2A1, ZNF133, SLITRK4, YY1, PRKAB2, GRK3, CEBPG, KXD1, IQCB1, HAX1, RPS4X, PSMA1, YBX1, PSMB3, YWHAE, SIMC1, TNFRSF10B, ORC1, SIRT7, EIF2AK2, MYO1A, RIPK1, CHAC1, COL1A2, TAGLN, THBS2, ELOC, CD4, TNFAIP3, CFHR1, DNAJB5, ECM1, STK3, PCDH19, ZNF266, IER3, CCKAR, TAF1L, PDGFA, NRF1, MAPK1, HAPLN1, CASP8, ATF2, TANK, NID2, MAPK7, RPL18, SELENOS, CCN2, EZH2, CSN2, GNG11, TM4SF20, RND3, CUL5, CLU, CCNA2, FAM219A, NCOA2, ELMO1, UBAC2, NDRG1, CSN1S1, TRIM32, CYTL1, USP18, DCPS, TARDBP, DNER, PLG, NOP56, TPD52L2, DSTN, DCUN1D1, PDIA4, MMD, TNFAIP6, COL14A1, PTH1R, ANP32E, NPM1, IDE, PTGS1, LYN, CALML5, RIPK3, ECM2, RBM15, IL1B, PPP4R3B, BTN1A1, SOX2, MTDH, TUBB, INTS11, THBS3, UBR1, CDT1, TRIM5, CASP3, BST1, MAFB, HECTD1, ATP5F1C, TGFB3, JAG1, FUNDC2, PSEN1, FBXO5, IGFBP2, GSTP1, TMEM38B, PSMB7, PLK2, GEM, MRPL44, TMF1, PCYT1B, DAXX, ANKRD28, GRB2, YWHAZ, PTGES, SLC1A5, KCNJ15, BCL10, NOD2, SLC16A6, NFYA, BCCIP, TSC2, UBE2D1, PPP1CA, ITGA2, BECN1, FOLH1, ATF3, HSPA4, GRHPR, TNF, COPS6, TRIM2, PTPN14, IMPDH2, GIT2, IGF1, LPXN, AHCYL1, COL3A1, CCL21, DNAJB9, PSMA7, ETFA, TNFSF11, IGF2, MRPS2, KBTBD3, SLX1A, IL6, PEX14, SULF2, CALD1, SLX4, KPNA1, ADAMTS2, IL11, CDK5RAP3, DCTPP1, CCT4, KRT1, LONP1, MMP8, MKI67, PLK1, PSMB1, FBLN2, IRAG1, PHF19, TUBB8, TAX1BP1, ITGBL1, CXCR2, NINL, LMO7, USP19, NDP, ALDH9A1, IL1RN, RECQL5, MRE11, IRAK4, XRCC5, NDN, AREG, RBL1, ESR1, CASP7, GPR135, CKS2, EHF, USP20, IGSF1, FLOT2, CDH18, CSF2RA, SRPX2, TAF15, INPP5D, RPA3, LMNB1, SOX8, EGLN2, TNNT1, PAPSS1, NFKB2, UBE2D3, CSF3, ZC3H12A, STC1, SENP3, NOLC1, SKA3, ISOC1, RASD1, IKBKG, RIPK4, SGSM2, SPHK1, TFRC, PELI3, TRIM8, CXCL8, FABP3, RAG2, FOLR1, PCSK1, DUSP1, TWF2, CAPNS1, NDUFS1, CPSF7, TLR3, RNF7, VMA22, TP53BP2, CHD3, EIF3J, CAND1, SORD, E2F4, DYRK1B, IGFBP5, PPP2R1A, PREX1, HGS, DIAPH3, JAK3, HSP90B1, CLSPN, PSMA4, JUND, SUMO1, ILF3, SDC1, OLA1, TRIM33, DTNBP1, KIF5A, FBXL5, SIRT1, LDHA, BDKRB1, MAZ, PDIA3, CEBPE, EREG, COMMD1, SAMHD1, AUP1, CIC, BCAN, XRCC6, VCP, RUNX1, CCNE1, BRIP1, PSMD9, BMP2, CCNA1, GPRIN2, VHL, ILF2, PFDN5, VWF, ANAPC11, ZYX, MAGED1, IFI27, TREM1, GDA, TESK1, SMS, BIRC3, BABAM1, COL8A2, LOXL4, DDAH1, PELI1, PDLIM7, STEAP1, FOXK1, TUBA1A, ATP5MF, AGT, OGN, TOB1, CHUK, CUL4A, SNRPB2, VKORC1, SUMO3, SH3KBP1, DISC1, TMT1A, HNRNPH2, EEF1A1, SNRNP200, UBC, SMURF2, ACTA2, STAG2, CXCR4, HNRNPA1, CALCR, CHEK2, CYP24A1, DNMBP, UFD1, CEBPA, NAGK, PTHLH, PDCD10, UHRF2, LOXL1, DDX17, IFI6, ITGB3BP, COL4A1, TPM2, UBE2N, LDHAL6B, IL36B, ELAVL1, TPX2, CYGB, ASPM, RIPK2, FGF2, PDGFB, RAB5A, B3GALT2, COL4A2, TP53I3, OFD1, VEGFA, CEP97, UBQLN1, TM9SF1, PRR11, TPD52L1, BTG1, FNBP1, EPRS1, HSPA8, MAP3K5, CD14, COL1A1, ARL6IP4, COMP, VDAC2, FOS, UTRN, OTUB1, ERCC4, MEST, LMOD1, VRK3, BCL3, EED, RAP2B, LRRC47, SKP2, SMOX, ITGB3, PABPC1, PRRG4, SEMA5B, DNM2, ATP12A, MYD88, DDX46, BTRC, PSMC5, ABL2, E2F1, NEDD4, PSMA2, MFAP4, MAPK14, PLPBP, LMO4, IGFBP7, MBD3, MMP1, HNF1A, NDUFA9, RANBP3L, AURKA, TIMELESS, SLC19A2, MBTPS1, MAVS, SACK1F, ITGA4, PAFAH1B1, ARID4A, ZBTB16, MYH9, RASSF1, SDC2, DPP4, SFRP2, PCDHB13, MMP10, EGLN3, CBL, DAB2IP, PTGS2, BIRC2, TIRAP, TNFRSF11B, LRP2, SPRY1, ZC3H12C, FLG, IL5, CALB2, MME, FECH, KLF2, CDK6, TPD52, BUB1, RUNX2, SPAG9, ASB2, CENPU, TICAM1, CA9, AARS1, NUCB1, SSU72, HIC1, SLX1B, SGO1, CASP1, RABIF, KLHL21, THOC1, BRCA2, UNC119, TRIM21, ANLN, CNN1, TUBG1, GREM1, MEAK7, SCARB2, ELN, BAG6, HSPA1A, IQSEC1, IRAK3, VGLL3, KMT2A, HDAC4, RBBP4, TSPAN2, NR1H2, NR4A2, DDA1, MPP2, GNS, CNDP2, OCLN, TMEM204, HDAC1, HNRNPA0, PIAS2, MYC, NCOA3, ATXN7, GSK3B, LRCH3, RNF14, TPM1, KRTAP4-12, CXCL12, UBL4A, CTSS, CD40LG, AXIN1, RPS6KA4, PTPRN, ANKRD1, USP7, HSD11B1, NDUFA10, CTNNA3, PF4, BRCA1, DNHD1, RPS6KA2, NSA2, DERL1, PPP6R2, SCPEP1, MCM6, NCOR2, TXN, FOXO3, KCNMA1, COPS5, ABI2, COPS3, TYRP1, DDB1, NMB, SFRP1, MRPS7, TGFBR1, PRSS23, TP53, NEFM, COPS4, SH2D4A, SUMO2, ATF4, WDR82, MAF, MMP13, FAAH, CCL5, SHBG, NEK7, KLHL9, TENM2, ACTA1, RUVBL1, HSF1, RBX1, STAM, MIS12, CRLF2, MVD, LATS1, CELF2, GTF2F1, UBXN1, KCNK2, ARAF, ASPN, PDIA5, PRORP, NAMPT, KIF11, CEP192, ANAPC4, MAG, CLGN, ACTC1, BORA, IGFALS, ERGIC1, TYROBP, THBS1, IARS1, MELK, PML, CDK4, CDC6, ACTL6B, YWHAQ, SMAD3, WEE1, RBCK1, SF3B1, RPS26, TRAF1, PPP2CA, CD81, PTGIS, CSE1L, BTG2, PPID, LAGE3, ALDH1B1, TSC1, PRKN, IL24, C2CD4B, PIAS1, PEAR1, KRT10, SCG2, HOXB7, PTPN6, NONO, TMEM132A, CARM1, MYO1E, ACSL4, CUL1, YWHAG, PEDS1-UBE2V1, IL1R1, TSC22D4, ITCH, NCOA1, FADD, SPRY4, MITF, CLEC2B, PPP2R1B, NTRK3, YWHAB, GSR, PSMD1, CREG1, TNIP1, HIC2, TRAF6, SERTAD4, ADH1B, YTHDF1, COQ8A, TFPI2, RUVBL2, SELL, PSMA5, CDKN1A, SETD1A, KLHL22, CAPN2, SPRY2, MAFF, HSPG2, XBP1, OPA1, RPA2, HLA-C, ALDH7A1, CSTB, CCT5, IGFBP3, CNN2, TPM3, PTPN11, CSNK2A2, IKBKE, SARM1, RPL10A, NUDCD2, RNH1, CENPQ, NUDC, TRIOBP, TCF3, SMURF1, CCR5, CRIP2, EFEMP1, NID1, IFI44L, MTHFD1, NBN, BAG3, ATP13A2, PLSCR4, SPTAN1, LIG4, TP53BP1, AQP9, UBE2L3, UBR4, KNL1, IL1A, BICD1, PELI2, CXCL6, SRA1, RASEF, MALT1, PTX3, FBXO6, CDH1, RABAC1, TAB1, IGFBP4, SYNPO2, ISM1, BEX1, TIMP1, SELP, HSPB6, GFPT2, KDM2A, MBP, TOPORS, ADRB2, NNT, PSAT1, DCTN1, RPS15A, SUZ12, H2AX, CSNK2A1, XIAP, MTA1, CHORDC1, NPR3, ANKRD52, EGFR, CUL3, RBL2, SOCS3, ADAMTSL4, FRS2, CASP9, PINK1, SLX4IP, FGA, CD248, VCL, AR, RPA1, DYNC1H1, MFAP5, CDCP1, BMP6, IRAK1, RAB27B, DAZAP2, GADD45B, PIM1, CCNB2, HNRNPA2B1, PLCB4, KYNU, RAD50, SNX7, PLA2G4A, SHTN1, EIF6, PSMB6, UBE2I, CSF2, SP1, CDH6, NACA, IRF6, IGFBP1, ALDH3A2, CCL2, PHLDA1, DDIT3, IBSP, RCHY1, TRIM51, TBCB, BSG, GTF3C3, CPM, VPS36, COIL, ACHE, CA12, PSMA3, JUNB, APP, CUL4B, ATP6V0B, SRSF11, BICD2, RAF1, RGPD6, MDC1, DNAJC7, NCF1, ERO1B, CDC34, ING3, FAHD1, MMP9, PPP6R3, MDFI, UBE2D2, ST13, INSIG2, RB1, NUCKS1, ANKRD44, PEPD, NDC80, MYH11, SIRT3, NCOA6, PDE5A, TNFRSF1A, PPP4R2, SPP1, BIRC6, SULT1A1, SIRT6, SGTA, TSC22D3, LGALS8, SET, SSR4, HTRA2, CYFIP2, SUMO4, RGPD5, IRF7, ACAN, COL5A1, PRELP, FOXQ1, CANX, PCNA, RNF126, RDH11, CXCR3, COL12A1, HSFX1, PLAAT4, CREBBP, ZNF579, RGPD4, TRAF3, LAMP1, NUAK1, PTK2, RPL30, TFR2, IRF1, USP37, FAM234A, SMAD4, VCAN, TNIP3, CCDC50, IGF1R, RRAD, SPDYA, ARID1A, PODNL1, RPS23, FTH1, PHB1, LAMTOR1, ROR1, TNNT2, PALM2AKAP2, LDB1, SNCA, USP14, MUS81, JUN, C4BPA, NFYB, MMP3, ADRA1D, FRY, ARSG, LATS2, LAPTM5, FASTKD5, UBE2Q2, EEF1G, LRRK2, OSBPL6, VDR, CTBP2, ITGAV, LRRC15, CDKN1B, TP73, TRIM3, UBD, FZD4, DGCR6, JAK2, UBE2V1, EP300, MMP2, RNF11, HRAS, ORC2, SKIC8, CHFR, RRAGD, ARMC10, CDC27, HSP90AA1, ITSN1, TMEM119, HDAC8, CUL2, HMCN1, ERP44, P4HB, SPON1, USP13, PTMA, CLEC4M, NUP210, LAMA1, TMEM158, PRL, RNF31, H1-5, TCL1A, ERCC6L, PACS2, KPNB1, ARL1, TNFSF9, KDM1A, CDK1, MRPS25, PYCR3, MAPK3, PRSS12, GTF2F2, DNAJB12, CASK, MXRA5, SPTBN1, DBN1, GDF15, TAL1, CKS1B, RAD23A, NCOR1, CALR, ALDH1L2, PBK, FUBP1, CYLD, CP, TRAF2, XAF1, CCL20, BUB1B, LPL, NCAPG, NDUFB4, EFNB2, H1-1, MTERF4, ADCY8, CALM1, PID1, NUSAP1, UBAP1, TNR, EGLN1, ZFP36, TOP2A, VCAM1, KAT2B, PRDX4, MDM2, SHARPIN, NPPA, YAE1, SYNCRIP, STT3A, ARFGAP3, RPS3, TGFB1, SUGT1, CCL8, FEN1, TPM4, FOSB, LACC1, CTNNB1, RGPD8, ADSS2, LBP, CHKA, TAF1, NTN1, STRN4, STMN1, KIF1A, KRABD3, SRXN1, H2AC11, STK26, C1QTNF1, ERG, CABP1, PRC1, S100A13, TCF4, NLK, COPS7A, PHF1, WDR1, ATM, GPNMB, DCAF7, NELFB, SEPTIN4, CORO1B, CTBP1, HERC5, CDC25C, LTBP2, SEC23IP, CCNG2, SLIT3, RPL7A, STEAP2, ZNF622, TBP, KCNJ2, CD44, SLC16A1, CAPN1, CDK7, CDC25B, SNCB, POTEI, FOXO1, FZR1, CCNB1, DIABLO, PSMA6, KPNA6, PLSCR1, DZIP3, ASNS, TBK1, SLC7A2, ETS2, MAL2, LAMC3, IRAK2, MKNK1, PHC2, PALMD, PRKAG2, GTF2E2, CBFA2T2, PPM1G, RPS10, NUBP1, ATXN1, OGA, APOA1, IFT54, SRPX, ATP5ME, ALPK2, MYSM1, VPS25, DHFR, LMNA, HSPB1, ZNF71, FN1, SPI1, FBXO3, ZMPSTE24, STAT3, SF3B2, SDHB, SIRT4, MEPCE, EDNRA, TNIP2, MFAP2, ELANE, NEDD8, SF3B3, GSS, RPL14, BIRC5, SCUBE3, POMGNT1, COL7A1, CCR6
